Gene lists read by software from the paper's tables and supplementary files (Rummagene). Names were converted to human gene symbols, whatever the organism studied; row order is not kept.

Genes (7): CRP GFAP IL10 IL6 NEFL TNF VEGFA
Column: v1.xml-Table_2-Biomarker; 40279_2026_2479_MOESM1_ESM.docx-1-Unnamed_0; 40279_2026_2479_MOESM1_ESM.docx-2-Unnamed_0

Paper: PMC13672444
